Source: Rummagene, which extracts columns of genes from supplementary tables. Genes are given as human symbols even where the study used another organism, and not in the table's order.

Genes (30): NSUN6, NEIL1, NTHL1, TET2, ZBTB4, NSUN7, TDG, YBX1, NSUN2, MBD4, MBD3, DNMT3A, NSUN5, MECP2, TET3, UHRF1, MBD2, DNMT3B, TET1, ZBTB33, MBD1, UNG, NSUN4, NSUN3, ALYREF, NOP2, TRDMT1, DNMT1, UHRF2, SMUG1
Column: Table1.xlsx-Suppl_Table_1-Gene; Table1.xlsx-Suppl_Table_2-Gene; Table1.xlsx-Suppl_Table_3-Gene; Table1.xlsx-Suppl_Table_4-Gene; Table1.xlsx-Suppl_Table_5-Gene; and 1 more

Paper: PMC12477048
